Paper: PMC8272458
Source: Rummagene, which extracts columns of genes from supplementary tables. Genes are given as human symbols even where the study used another organism, and not in the table's order.

Column: NIHMS1716898-supplement-2.xlsx-Hit_compounds_in_presence_of_2i-Unnamed_2
Caption: colony morphology and reporter activity upon removal of DOX-inducible transgenes (Figures S1B and S1C; **Table S1**)
Genes (19): ABL1, AURKA, BCL2, BRAF, CASP1, CASR, CCKBR, GSK3A, HDAC9, HSD17B1, HTR2B, ITGAV, KCNQ2, KDR, MAP2K1, PDE5A, PRRT2, PTK2B, PTPN11

Column: NIHMS1716898-supplement-2.xlsx-Hit_compounds_in_presence_of_2i-Unnamed_3
Caption: colony morphology and reporter activity upon removal of DOX-inducible transgenes (Figures S1B and S1C; **Table S1**)
Genes (27): AAK1, ABL1, ADORA3, AURKA, BCL2, BRAF, CASP1, CASR, CCKBR, FGF2, FGFR1, FLT4, GSK3A, HDAC6, HSD17B1, HTR2B, ITGAV, KCNQ2, KDR, MAP2K1, MAPKAPK5, PDE5A, PRKCA, PRKCE, PRKCH, PTK2B, PTPN11

Column: NIHMS1716898-supplement-2.xlsx-Hit_compounds_in_presence_of_2i-Unnamed_4
Caption: colony morphology and reporter activity upon removal of DOX-inducible transgenes (Figures S1B and S1C; **Table S1**)
Genes (11): CASP3, FYN, HSD17B4, HTR2C, ITGB3, KCNQ3, KDR, MAP2K2, MAPK13, PRKCQ, RET

Column: NIHMS1716898-supplement-2.xlsx-Hit_compounds_in_presence_of_2i-Unnamed_5
Caption: colony morphology and reporter activity upon removal of DOX-inducible transgenes (Figures S1B and S1C; **Table S1**)
Genes (7): CASP8, HCK, ITGB5, KCNQ4, MAP2K7, PRKCB, ROCK1

Column: NIHMS1716898-supplement-3.xlsx-Hit_compounds_in_absence_of_2i-Unnamed_4
Caption: in one or several of the three examined basal conditions (Y, Gö/Y and XAV/Y) (**Table S2**)
Genes (28): ABL1, ADRB1, BRAF, BRPF1, CAMK2A, CAMK2B, CCR1, CDK9, CHEK2, DHODH, DHPS, DNMT1, EGFR, EHMT2, ERBB3, FGF2, GRM5, MAPK1, NDUFAB1, NR1H2, PRKCB, PRKD1, PTPN11, RAC1, TGFBR1, TGFBR2, TNKS, TNKS2

Column: NIHMS1716898-supplement-3.xlsx-Hit_compounds_in_absence_of_2i-Unnamed_5
Caption: in one or several of the three examined basal conditions (Y, Gö/Y and XAV/Y) (**Table S2**)
Genes (15): ADRB2, BRD1, CAMK2B, EHMT1, EPHB4, ERBB2, MAPK13, MAPK14, MAPK3, NDUFS1, NR1H3, PRKCH, PRKD3, RAF1, TNKS2

Column: NIHMS1716898-supplement-3.xlsx-Hit_compounds_in_absence_of_2i-Unnamed_6
Caption: in one or several of the three examined basal conditions (Y, Gö/Y and XAV/Y) (**Table S2**)
Genes (6): FYN, KDR, NDUFV1, PRKCZ, PRKD2, SRC
